Paper: PMC6030251
Gene lists read by software from the paper's tables and supplementary files (Rummagene). Names were converted to human gene symbols, whatever the organism studied; row order is not kept.

Column: Table_1.XLSX-HGC_predictions-Closest_disease-causing_gene
Caption: assigned the corresponding human phenotype ontology codes [HPO (19)] to each gene-phenotype association (Figure **S1**)  List of all CDGs, their associated HPO IDs and disease names. Also including the p-values and predicted routes between CDGs and candidate genes  Click here for additional data file
Genes (1746): A2M, AAAS, AASS, ABAT, ABCA1, ABCA4, ABCB1, ABCB11, ABCD1, ABCG1, ABCG8, ABHD5, ACACB, ACAN, ACAT1, ACE, ACO2, ACOX1, ACP5, ACSF3, ACSL4, ACSL5, ACTA1, ACTB, ACTG1, ACTN2, ACTN4, ACVR2B, ACY1, ADAM10, ADAM17, ADAM9, ADAMTSL4, ADAR, ADCY9, ADH5, ADIPOQ, ADK, ADRB2, ADSL, AFP, AGGF1, AGL, AGO1, AGPAT2, AGRN, AGT, AGTR1, AGTR2, AHCY, AHRR, AIFM1, AIMP1, AIP, AIPL1, AIRE, AK1, AK2, AKAP9, AKT1, AKT2, ALAD, ALB, ALCAM, ALDH18A1, ALDH5A1, ALDOA, ALG2, ALK, ALPL, ANG, ANGPTL4, ANK3, ANKRD11, ANKS1A, ANO10, AP1S1, AP1S2, AP3B1, AP4B1, AP4E1, AP4M1, AP5Z1, APAF1, APBA2, APC, APEX1, APOA1, APOB, APOD, APOE, APOL1, APP, APRT, AR, ARFGEF2, ARG1, ARHGEF10, ARHGEF11, ARHGEF6, ARID1B, ARL13B, ARL6, ARPC3, ARSA, ARX, ASAH1, ASCC1, ASCC3, ASCL1, ASL, ASS1, ASXL1, ATF3, ATF6, ATG5, ATG7, ATIC, ATM, ATOH7, ATP10D, ATP13A2, ATP1A2, ATP1A3, ATP1B1, ATP2A1, ATP2A2, ATP2B2, ATP2B4, ATP2C1, ATP5F1E, ATP6AP2, ATP6V0A4, ATP6V1B1, ATP7A, ATP8B1, ATPAF2, ATR, ATRX, AURKA, AURKC, AVP, AXIN1, AXIN2, B2M, B3GAT3, B4GALT1, B9D2, BAG3, BAG6, BANF1, BAP1, BAX, BBS1, BBS10, BBS5, BCKDHA, BCKDHB, BCOR, BCS1L, BDNF, BFSP2, BIN1, BLK, BLM, BLNK, BLOC1S6, BLVRA, BMP1, BMP2, BMP4, BMP7, BOLA3, BPGM, BRAF, BRCA1, BRD1, BRIP1, BRSK2, BSCL2, BUB1B, C1QC, C1S, C3, C6, C8A, CA2, CABIN1, CACNA1A, CACNA1C, CACNA1D, CACNA1G, CACNA1S, CACNB2, CACNB4, CADM1, CALM1, CALM3, CALR, CAMK4, CAPN3, CARD9, CASK, CASP1, CASP10, CASP2, CASP3, CASP8, CASP9, CAT, CATSPER1, CATSPER4, CAV1, CAV3, CAVIN1, CBL, CBLB, CBS, CBX2, CBX4, CC2D2A, CCAR2, CCDC22, CCDC90B, CCR5, CCT5, CD151, CD2AP, CD3E, CD40, CD79A, CD79B, CD81, CD8A, CDA, CDC6, CDC73, CDCA7L, CDH1, CDH13, CDH5, CDK11A, CDK4, CDK5R1, CDK5RAP2, CDKN1A, CDKN1B, CDKN1C, CDKN2A, CDKN2B, CDKN2C, CDON, CDT1, CEBPA, CEBPE, CEP290, CEP57, CEP63, CERS6, CES1, CFAP53, CFD, CFI, CFL2, CFP, CFTR, CHAT, CHD1, CHD1L, CHD3, CHD7, CHD8, CHEK2, CHL1, CHM, CHMP2B, CHMP4B, CHN1, CHRDL1, CHRNA4, CHRND, CHRNG, CHST14, CHST3, CHST6, CHUK, CIAO1, CIC, CIITA, CISD2, CITED2, CKM, CLCN2, CLCN5, CLDN1, CLDN14, CLIC2, CLMP, CLN3, CLN5, CLN8, CLOCK, CLU, CNGB1, CNKSR1, CNNM4, CNOT4, CNR1, CNTN1, CNTNAP2, COCH, COG4, COG6, COG7, COG8, COL11A1, COL11A2, COL1A1, COL4A5, COL7A1, COL9A2, COMMD1, COMP, COQ6, COQ8A, COQ9, CORO1A, COX4I1, COX4I2, CPAP, CPS1, CPT1A, CPT1B, CRB1, CREB1, CREBBP, CRIPTO, CRTAP, CRX, CRYAA, CRYAB, CRYBB2, CRYM, CSDE1, CSF1R, CSF2RA, CSF2RB, CSNK1D, CSRP3, CSTF2T, CTC1, CTDP1, CTF1, CTH, CTLA4, CTNNB1, CTNS, CTSA, CTSB, CTSC, CTSK, CTTNBP2, CUBN, CUL3, CUL4B, CUL5, CUL7, CXCR4, CYB5A, CYBA, CYCS, CYLD, CYP11A1, CYP11B2, CYP17A1, CYP19A1, CYP1B1, CYP2C9, CYP7B1, DAB2, DAG1, DAO, DAPK1, DAZL, DBT, DCAF13, DCC, DCLRE1C, DCN, DCTN1, DCX, DDB2, DDOST, DDX11, DDX20, DGAT1, DHCR7, DHFR, DHODH, DIABLO, DIAPH1, DICER1, DIP2A, DIS3L2, DISC1, DISP1, DKC1, DLAT, DLD, DLG3, DLL1, DLX3, DMD, DMP1, DNAAF19, DNAH5, DNAH9, DNAI1, DNAI2, DNAJB6, DNAJC19, DNAJC5, DNAJC6, DNAL1, DNM1, DNM1L, DNM2, DNMT1, DNMT3A, DNMT3B, DOC2A, DOCK8, DOLK, DPAGT1, DPM1, DPP3, DPYD, DRD2, DRD4, DRD5, DROSHA, DSP, DST, DTNA, DTNBP1, DYM, DYNC1H1, DYNC2H1, DYRK1A, ECE1, EDA, EDN1, EDNRA, EDNRB, EFEMP2, EFNB1, EFTUD2, EGF, EGFR, EGLN1, EGR2, EHD2, EHMT1, EIF2AK3, EIF2B1, EIF2B2, EIF2B3, EIF2B4, EIF2B5, EIF4G1, ELAC2, ELANE, ELK1, ELOVL4, ELP1, ELP2, EMC4, EMD, EN2, ENO3, ENTPD1, EOMES, EP300, EPAS1, EPB41, EPB41L1, EPCAM, EPHA2, EPHA7, EPHB2, EPHX1, EPO, ERAP1, ERBB2, ERBB3, ERBB4, ERCC1, ERCC2, ERCC3, ERCC5, ERCC6, ERLIN2, ESAM, ESCO2, ESR1, ESR2, ESS2, ETFDH, ETHE1, ETS1, EWSR1, EXT2, EXTL3, EYA1, EYA4, EZH2, F10, F2, F7, FA2H, FAAH, FABP7, FADD, FAH, FAM161A, FANCA, FANCC, FANCD2, FANCE, FANCF, FANCG, FANCI, FANCL, FANCM, FARS2, FAS, FASLG, FASN, FBH1, FBLN1, FBLN5, FBN1, FBP1, FBXL6, FCGR3B, FECH, FEM1A, FEN1, FEZF2, FGF10, FGF9, FGFR1, FGFR2, FGFR3, FGG, FHL1, FIG4, FKBP10, FKBP14, FKTN, FLCN, FLNA, FLNC, FLT1, FMR1, FN1, FOXA1, FOXC2, FOXD3, FOXD4, FOXL2, FOXP2, FOXP3, FPR2, FRAS1, FREM2, FRMD7, FRY, FSHB, FTH1, FTL, FTSJ1, FUCA1, FUS, FXN, FXYD2, FZD3, FZD4, G6PC1, GABRA1, GABRA6, GABRG2, GAD1, GAK, GALC, GALK1, GALNT12, GALT, GAMT, GAS1, GATA1, GATA2, GATA3, GATA4, GBE1, GCH1, GCK, GCLC, GCSH, GDI1, GDNF, GFAP, GFER, GFI1, GFI1B, GFM1, GFPT1, GH1, GHR, GHSR, GIGYF2, GIPC3, GJA1, GJA3, GK, GLB1, GLDC, GLE1, GLI1, GLI2, GLI3, GLRA1, GLRX5, GLUD1, GLUL, GLYCTK, GNAI3, GNAQ, GNAS, GNAT1, GNB3, GNE, GNPTG, GOLGA3, GOSR2, GOT1, GP1BA, GPC3, GPD2, GPHN, GPI, GPS1, GPSM2, GPT, GPX4, GRB10, GRHL2, GRIK3, GRIN1, GRIN2A, GRIP1, GRM1, GRM6, GRN, GSR, GSTP1, GTF2IRD1, GUCA1A, GYG1, GYS1, H2AC8, H2BW1, H3-4, HADH, HADHA, HAL, HAMP, HAX1, HBB, HBD, HBE1, HBS1L, HCN4, HCRTR2, HDAC4, HDC, HDLBP, HESX1, HEY1, HGF, HIBCH, HIF1A, HLA-C, HLA-DQA1, HLA-DRB1, HLX, HMCN1, HMGCL, HMGCS2, HMOX1, HNF1A, HNF1B, HNF4A, HOXA1, HOXA10, HOXA11, HOXA13, HOXA2, HOXA4, HOXB13, HOXD10, HOXD4, HP, HPD, HPRT1, HRAS, HS6ST1, HSD17B3, HSD17B4, HSD3B7, HSF4, HSP90AA1, HSPA8, HSPA9, HSPB1, HSPB3, HSPB8, HSPD1, HSPG2, HTR1A, HTR2A, HTR3A, HTRA1, HTRA2, ICOS, IDH2, IDH3B, IER3IP1, IFIH1, IFNGR1, IFT140, IFT43, IGF1, IGF1R, IGF2, IGFBP7, IKBKG, IL10, IL10RA, IL10RB, IL12RB1, IL17RA, IL1RN, IL21, IL21R, IL2RA, IL2RG, IL36RN, IL6, ILK, IMPDH2, INF2, INS, INSIG2, INSL3, INSR, IQCB1, IQCE, IQGAP3, IRAK3, IRAK4, IRF4, IRF7, IRS1, IRS4, ISCU, ISL1, ITCH, ITGA2, ITGA2B, ITGA3, ITGA4, ITGA6, ITGA7, ITGA9, ITGAM, ITGB2, ITK, ITM2B, ITPR1, ITPR3, ITSN2, JAG2, JAK2, JUN, JUP, KANSL1, KARS1, KAT6B, KCNA1, KCNA5, KCND2, KCND3, KCNE3, KCNH2, KCNJ10, KCNJ2, KCNMA1, KCNN3, KCTD7, KDM5A, KDM6A, KERA, KHK, KIAA1549, KIF17, KIF1A, KIF1B, KIF21A, KIF22, KIF5A, KIFBP, KIRREL3, KIT, KITLG, KL, KLF1, KLF10, KLF11, KLHL3, KLHL7, KLK3, KLKB1, KMT2A, KMT2D, KNG1, KRAS, KRIT1, KRT1, KRT13, KRT16, KRT17, KRT18, KRT2, KRT4, KRT5, KRT8, KRT85, L3MBTL1, LAMA5, LAMB1, LAMB2, LAMB3, LAMP2, LAMTOR2, LARS1, LARS2, LBR, LCA5, LDB3, LEFTY2, LEP, LEPR, LGALS13, LHCGR, LHFPL5, LHX3, LHX4, LHX8, LIF, LIG1, LLGL1, LMAN1, LMF1, LMNA, LMX1B, LPIN1, LPL, LRAT, LRP1, LRP2, LRP5, LRP6, LRP8, LRPPRC, LRRK2, LTBP1, LTC4S, LUM, LYST, LYZ, MAD2L1, MADD, MAF, MAGT1, MAK, MAP2K1, MAP2K2, MAP3K1, MAP3K15, MAPK8IP1, MAPT, MASP1, MASTL, MATN3, MATR3, MAX, MBD1, MBD3, MBD4, MC4R, MCHR1, MCM3AP, MCM4, MCOLN1, MCPH1, MDM2, MDN1, MECP2, MED12, MED13L, MED17, MED23, MEF2A, MEF2C, MEGF10, MEIS1, MEN1, MET, METTL14, MFN2, MGMT, MGP, MID1, MIF, MITF, MLC1, MLH1, MLH3, MLXIPL, MMP1, MMP14, MMP2, MMP8, MMP9, MNX1, MOB4, MOCS2, MPDZ, MPG, MPHOSPH8, MPL, MPO, MPZ, MR1, MRE11, MRPL3, MRPS16, MRPS22, MRTFA, MS4A2, MSH2, MSH3, MSH4, MSH6, MSMO1, MSR1, MSRB3, MSX1, MSX2, MTCL3, MTHFD1, MTMR12, MTMR2, MTMR9, MTNR1B, MTPAP, MTRFR, MTTP, MUC5B, MUSK, MUTYH, MVK, MYB, MYBPC3, MYC, MYD88, MYF6, MYH11, MYH14, MYH2, MYH3, MYH7, MYH9, MYL2, MYL3, MYLIP, MYLK2, MYO1C, MYO1F, MYO3A, MYO5A, MYO5B, MYO6, MYO7A, MYOC, MYOCD, MYOZ2, MYPN, NAA10, NAGLU, NAGS, NAMPT, NAV2, NCAN, NCAPD2, NCF2, NCKAP1, NCS1, NCSTN, NDE1, NDRG1, NDUFA1, NDUFA13, NDUFA2, NDUFAF1, NDUFS1, NDUFS3, NEB, NECTIN1, NECTIN4, NEDD4L, NEFH, NEFM, NELL1, NEUROD1, NEUROG3, NF1, NF2, NFIX, NFKBIA, NGF, NGFR, NHERF1, NHLRC1, NHP2, NID1, NIPSNAP3A, NISCH, NKX2-1, NKX2-5, NKX3-2, NLGN2, NLRP1, NLRP3, NME1, NME8, NMU, NOBOX, NOD2, NOG, NOP10, NOS1, NOS1AP, NOS2, NOS3, NOTCH1, NOTCH2, NPAS2, NPAT, NPC1, NPHP4, NPHS1, NR0B1, NR0B2, NR1H4, NR1I2, NR1I3, NR2E1, NR2F1, NR3C1, NR5A1, NRAS, NRIP1, NRP2, NRTN, NRXN1, NSD1, NSUN2, NT5E, NTF3, NTNG1, NTRK1, NTRK2, NTRK3, NUAK1, NUBPL, NUDT1, NUP62, OBSCN, OCA2, OCLN, OCRL, OGG1, OPA1, OPTN, ORC1, ORC4, ORC6, OSTM1, OTC, OTX2, OXCT1, PABPN1, PAFAH1B1, PAK5, PARK7, PARP1, PARP2, PASK, PAX1, PAX3, PAX5, PAX6, PAX9, PCBD1, PCM1, PCSK1, PCSK9, PDCD1, PDCD10, PDE4D, PDE6H, PDGFRA, PDHB, PDHX, PDLIM3, PDP1, PDSS2, PDX1, PDZD7, PEPD, PER1, PER2, PEX13, PEX14, PEX19, PEX5, PEX6, PFKM, PGK1, PGM1, PGR, PGRMC1, PHB1, PHF2, PHGDH, PHKB, PHKG2, PHOX2B, PICK1, PIGA, PIGM, PIK3C3, PIK3CB, PIK3CD, PIK3R1, PIKFYVE, PIN1, PINK1, PIP5K1C, PITX1, PIWIL4, PKD1, PKD2, PKM, PLA2G4A, PLAU, PLCE1, PLD2, PLG, PLN, PLOD2, PLOD3, PLP1, PLXNB1, PLXND1, PML, PMM2, PMS2, PNKD, PNKP, PNPLA6, POGZ, POLD1, POLH, POLR1C, POLR1D, POLR3A, POLR3B, POMC, POP1, POU3F4, POU4F3, POU5F1, PPARA, PPARG, PPIB, PPM1D, PPP1R3C, PPP2R1B, PQBP1, PRICKLE1, PRKACA, PRKAG3, PRKAR1A, PRKCG, PRKCSH, PRKN, PRKRA, PRLR, PRNP, PROC, PRODH, PROM1, PROS1, PRPF3, PRPF31, PRPF6, PRPF8, PRPH2, PRPS1, PRSS8, PRX, PSAP, PSAT1, PSEN1, PSEN2, PSENEN, PSMB8, PSPN, PSTPIP1, PTCD1, PTCH1, PTCH2, PTEN, PTH, PTK7, PTPN11, PTPN22, PTPN6, PTPRC, PTPRF, PTPRO, PTS, PUS1, PYCR1, PYGL, PYGM, QDPR, RAB18, RAB23, RAB27A, RAB2A, RAB3GAP1, RAB3GAP2, RAB7A, RABGGTA, RABL6, RAC1, RAC2, RAD21, RAD21L1, RAD50, RAD51, RAD51C, RAD51D, RAD52, RAD54L, RAF1, RAG1, RAG2, RAI1, RALGDS, RANBP2, RANGRF, RAPSN, RASA1, RASGRP2, RB1, RB1CC1, RBBP8, RBM10, RBM28, RBM8A, RDH5, RDX, REEP1, RELN, REN, RET, RETN, REV3L, RFX2, RFX5, RFX6, RFXANK, RGS2, RGS6, RGS7, RHCE, RHO, RIC1, RIGI, RIMS1, RIPK4, RLBP1, RNASEH2A, RNASEL, RNF113A, RNF135, RNF168, RO60, ROBO2, ROBO3, ROCK2, ROR2, RP1, RP9, RPGR, RPGRIP1, RPIA, RPL10, RPL11, RPL21, RPL36, RPL5, RPN2, RPS10, RPS15, RPS24, RPS26, RPS27A, RPS6KA3, RPS7, RRM1, RRM2B, RSPH9, RSPO1, RTF1, RTN2, RTN4R, RUNX1, RUNX2, RUNX3, RUVBL1, RXRG, RYR1, SACS, SAG, SALL1, SAMD9, SAMHD1, SAR1B, SARS2, SART3, SAT1, SATB2, SC5D, SCARB2, SCN10A, SCNN1A, SCNN1B, SCNN1G, SCO2, SCRIB, SDHA, SDHD, SEC23A, SEC23B, SEC63, SECISBP2, SEMA3A, SEPSECS, SEPTIN12, SEPTIN9, SERPINA3, SERPINB6, SERPINC1, SERPINE1, SERPINF1, SERPINH1, SETBP1, SETD2, SETD5, SETDB2, SETX, SEZ6, SF3B4, SFTPD, SH2D1A, SH3GL1, SH3PXD2B, SHBG, SHH, SHMT1, SHOC2, SI, SIGMAR1, SIL1, SIRT1, SIRT3, SIX1, SIX2, SIX3, SIX6, SKI, SKIC3, SLC10A1, SLC10A2, SLC16A1, SLC19A2, SLC19A3, SLC1A1, SLC22A9, SLC25A3, SLC25A4, SLC26A3, SLC27A5, SLC29A1, SLC29A3, SLC2A2, SLC2A4, SLC31A1, SLC34A1, SLC35D1, SLC3A1, SLC40A1, SLC4A1, SLC6A3, SLC6A5, SLC7A7, SLC7A9, SLCO1C1, SLX4, SMAD1, SMAD3, SMAD4, SMAD6, SMAD7, SMAD9, SMARCA2, SMARCA4, SMARCB1, SMARCC2, SMARCE1, SMC1A, SMC3, SMN1, SMN2, SMPD1, SMS, SNAI2, SNAP29, SNAPC5, SNCA, SNIP1, SNRNP200, SNTA1, SNTG1, SNX10, SOCS3, SOD1, SORL1, SORT1, SOS1, SOST, SOX10, SOX18, SOX2, SOX6, SOX9, SP110, SP7, SPAG17, SPAST, SPATA13, SPG21, SPG7, SPI1, SPINT2, SPR, SPRED1, SPRY2, SPTAN1, SPTBN2, SPTLC1, SPTLC2, SQSTM1, SRCAP, SRD5A3, SREBF1, SREBF2, SRGAP3, SRI, SRP72, SRPX2, SRY, ST3GAL3, ST8SIA2, STAR, STAT1, STAT3, STAT5B, STIM1, STING1, STK11, STK4, STS, STX11, STX1A, STXBP1, STXBP3, STXBP5, SUCLG1, SUFU, SUMF1, SUN2, SUPT16H, SVIL, SYCP3, SYT14, TAB2, TAF15, TAF2, TALDO1, TARDBP, TAT, TBC1D4, TBCE, TBL1XR1, TBL1Y, TBX1, TBX20, TBX22, TBX3, TBXA2R, TCAP, TCF3, TCF4, TCF7L1, TCN1, TDP1, TDRD7, TEAD1, TECR, TEK, TERT, TF, TFAM, TFAP2A, TFAP2B, TFB1M, TG, TGFB1, TGFBR1, TGFBR2, TGFBR3, TGIF1, THAP1, THBS1, THPO, THRA, THRB, TICAM1, TIMM44, TIMM8A, TIMP2, TIMP3, TINF2, TJP2, TK2, TLR1, TLR3, TLR4, TLR5, TLR7, TLR9, TMEM67, TNC, TNFAIP3, TNFRSF10B, TNFRSF1A, TNKS, TNNC1, TNNI2, TNNI3, TNNT1, TNNT3, TOR1A, TP53, TP63, TPH2, TPI1, TPM1, TPM2, TPM3, TPP2, TRADD, TRAF3, TRAF3IP2, TRAF6, TRAPPC14, TRAPPC2, TRAPPC9, TRDN, TREX1, TRHR, TRIB3, TRIM17, TRIM32, TRIM37, TRIO, TRIP11, TRIP12, TRPC3, TRPC6, TRPM2, TRPM6, TRPV4, TRRAP, TSC1, TSC2, TSEN34, TSFM, TSHR, TSPAN7, TTBK2, TTC8, TTF2, TTN, TTR, TUBA1A, TUBB2B, TUBB3, TUBGCP4, TUBGCP6, TUFM, TULP1, TWIST1, TWIST2, TXNRD2, TYK2, TYROBP, UBA1, UBA3, UBE2A, UBE2B, UBE3A, UBE3C, UBQLN2, UBR3, UCP1, UCP2, UCP3, UGT1A1, UMPS, UNC119, UNC5C, UNC80, UPF3B, UQCRB, UQCRQ, UROD, USH1C, USP15, USP26, USP46, USP9X, USP9Y, UTP4, VAMP7, VANGL1, VANGL2, VAPB, VAV3, VCL, VCP, VDR, VEGFA, VHL, VIM, VIP, VIPAS39, VKORC1, VMA21, VPS33B, VPS35, VPS37A, VRK1, WASHC4, WDFY3, WDR36, WDR4, WDR62, WHRN, WIPF1, WNK1, WNK4, WNT10A, WNT3, WNT4, WNT5A, WNT7A, WRN, WT1, WWOX, XDH, XIAP, XPA, XPC, XPNPEP3, XPO5, XRCC1, XRCC3, XRCC4, YAP1, YARS1, YY1, ZAP70, ZBTB16, ZC3H14, ZCCHC13, ZCCHC8, ZDHHC9, ZEB1, ZFP36L1, ZFYVE26, ZFYVE27, ZIC2, ZMYM2, ZMYND11, ZNF451, ZNF469, ZNF592, ZPBP
